Source: Rummagene, which extracts columns of genes from supplementary tables. Genes are given as human symbols even where the study used another organism, and not in the table's order.

Genes (8): CDK2, CSNK1G2, EIF2AK2, PLK2, PLK4, PRKAA2, SRPK1, TRPM6
Column: pnas.2402741121.sapp.pdf-6-CLK4

Genes (448): AACS, AARS1, ABAT, ABHD11, ACAA1, ACACA, ACAD8, ACADL, ACADSB, ACLY, ACOT8, ACOX3, ACP2, ACP3, ACSL3, ACSL5, ACSM1, ACSS1, ACY1, ADAM9, ADHFE1, AGR2, AK5, AKR1A1, ALCAM, ALDH1A3, ALDH4A1, ALDH6A1, ALDH7A1, ALOX15B, AMACR, ANO7, ANOS1, ANPEP, ANXA3, AP1G1, AP1M2, APLP2, APRT, ARCN1, ARF1, ARF5, ARF6, ARFGAP3, ARG2, ARHGEF16, ARL1, ARMCX3, ARSA, ASAH1, ASL, ASPN, ASRGL1, ATAD2B, ATP2C1, ATP6V1G1, ATP9A, ATPAF2, AUH, AZGP1, BAIAP2, BASP1, BCAT2, BDH1, BID, BLTP3A, BMPR1B, BOLA3, BPHL, BTD, C11orf52, C1orf116, C2orf72, CADPS2, CALR, CAMK1, CAMKK2, CANT1, CASD1, CBR3, CCDC186, CCN1, CD302, CD38, CD63, CDH1, CDS1, CERS4, CHCHD5, CHDH, CHGA, CKMT1A, CLDN3, CLGN, CLOCK, CMTM6, CNBP, CNDP2, COA4, COA6, COG2, COG5, COG6, COL1A1, COL2A1, COL3A1, COMP, COPZ1, CORO1B, CORO2A, COX17, COXFA4L3, CPD, CPE, CPQ, CPT2, CRB3, CRISP3, CTBS, CTSF, CTSH, CYB561, CYB5A, DAPK1, DBI, DBT, DCXR, DDAH1, DDT, DDX52, DHCR7, DHPS, DHRS7, DHRS7B, DHTKD1, DHX32, DMXL1, DOP1B, DPP4, DSC2, ECHS1, ECI2, EEF1A2, EEF1E1, EFNB2, EHHADH, EIF4A1, EMILIN2, ENPP5, ENTPD5, EPCAM, ERGIC1, ERP29, ESRP2, EVPL, EXTL2, FAAH, FABP5, FAM177A1, FAM3B, FAM3C, FAM76A, FAP, FAR1, FASN, FAU, FBL, FBP1, FBP2, FCER1G, FECH, FHIT, FKBP11, FKBP2, FKBP3, FKBP4, FKBP5, FMO5, FNBP1L, FOLH1, FUCA1, FUCA2, GALK2, GALNT3, GALNT7, GAR1, GCNT2, GCSH, GDF15, GFPT1, GGA1, GGCT, GGPS1, GJB1, GLA, GLUD1, GLYATL1, GMDS, GNE, GNL3, GNMT, GNPNAT1, GNS, GOLM1, GOLPH3, GOLPH3L, GOT2, GPNMB, GPT2, GREB1, GREM1, GSS, GSTZ1, H1-2, H1-4, H1-5, H2AX, H2BC26, H3C15, HACL1, HEBP2, HEXB, HGD, HID1, HLA-DMB, HLA-DQA1, HLA-DRB1, HLCS, HMGA1, HMGCS2, HMGN1, HMGN4, HOMER2, HOOK1, HSD17B11, HSD17B6, ICA1, IFI30, IGFBP2, IL16, INPP4B, IQGAP2, ITFG1, IVD, KIAA0319L, KIF5C, KLK2, KLK3, KRT18, LACTB2, LAMP2, LDHD, LRATD1, LRBA, LRP11, LSR, LYPLA1, LYPLAL1, MAL2, MAN1C1, MAN2B1, MAN2B2, MANF, MAOA, MAP2, MARCKSL1, MBOAT2, MCCC2, MGLL, MGST1, MIA3, MIPEP, MMAB, MME, MOCOS, MON1B, MON2, MPI, MPST, MT1F, MT1H, MTFP1, MYDGF, MYO5C, MYRIP, NAALADL2, NAGA, NAGLU, NAMPT, NANS, NEDD4L, NHP2, NIBAN1, NOLC1, NPR3, NPY, NUCB1, NUDT4, OMD, OR4D6, P4HB, PARK7, PC, PCBD1, PDE11A, PDGFA, PDXDC1, PEBP4, PGM3, PGS1, PICK1, PITRM1, PLA2G12A, PLA2G2A, PLPP5, PMM2, PNKD, PNRC2, POMGNT1, PPAN, PPCS, PPL, PPM1A, PPM1H, PPP1R9A, PRKCZ, PRRC1, PSAT1, PSMB5, PTGR2, PTGR3, PTPRM, PTRHD1, PTTG1IP, PYCR1, PYM1, PYURF, RAB25, RAB27A, RAB27B, RAB3A, RAB3B, RAB3D, RAB3IP, RABAC1, RALBP1, RBM47, RDH11, REEP6, RNASET2, RPL35, RRP15, SAR1B, SCD, SCP2, SDF4, SEC23B, SELENOK, SELENOP, SEMA3C, SEMG1, SFRP4, SGSM3, SIAE, SLC15A2, SLC16A1, SLC17A5, SLC25A22, SLC27A2, SLC39A7, SLC43A1, SLC44A4, SLC4A4, SLC7A1, SLC9D1, SLIT1, SMCO4, SMIM22, SMPD1, SMPDL3A, SMPDL3B, SMS, SNCA, SORD, SPINT2, SPOCK1, SPON2, SPTBN2, SSR3, ST14, STEAP1, STEAP2, STEAP4, STK39, SYAP1, SYNGR2, SYT1, SYT7, SYTL1, TARS1, TBC1D4, TC2N, TECPR1, TFF3, THBS2, THBS4, THOP1, TKFC, TM9SF1, TM9SF3, TMED3, TMEFF2, TMEM192, TMEM87B, TMPRSS2, TMSB15B, TOP2A, TPD52, TPMT, TRA2B, TRIM36, TRPM8, TSPAN1, TSPAN6, TST, TSTD1, TTC38, TTLL12, TUBA1C, TXNDC16, TXNDC17, TXNRD2, UAP1, UBA5, UBA52, UNC13B, UQCR11, USO1, USP34, UVSSA, UXS1, VCAN, VSTM2L, WWP2, YIPF1, YIPF3, YIPF6, ZBTB16
Column: pnas.2402741121.sd02.xlsx-Table_2-Gene_symbol

Genes (29): ABAT, ACLY, ACP3, ANXA3, ATP2C1, CD38, CKMT1A, COL1A1, COL2A1, COL3A1, CPT2, DPP4, ECHS1, EPCAM, FCER1G, FOLH1, GGPS1, GSS, KLK3, MAOA, MAP2, MME, NPY, PLA2G2A, PRKCZ, PSMB5, TOP2A, TPMT, TRPM8
Column: pnas.2402741121.sd03.xlsx-Table_3-Drug_target

Genes (203): ABCF1, ACACA, ACBD5, ACIN1, ADRB2, AFTPH, AKAP17A, AKAP8L, ALOX15B, ANK3, ANO7, ARFGEF1, ARFGEF2, ARFIP2, ARHGDIA, ARHGEF16, ARHGEF38, ARMCX3, ASPSCR1, ATP8A1, BASP1, BAZ2A, BEND3, BNIP3, BRAF, CAMKK2, CASK, CDK13, CDK9, CDS1, CERS4, CHAF1B, CHAMP1, CHERP, CHMP1A, CLK3, CMTM4, CNN1, COBL, DBI, DDX21, DIDO1, DMXL1, DOP1B, DSP, EIF4A3, EIF4B, EIF4G1, ENSA, EPS8L1, FAM117B, FASN, FKBP3, FLNB, FNBP1L, FOXA1, GAK, GALNT7, GCFC2, GJB1, GMDS, GOLM1, GTF3C1, H1-5, HDGFL2, HEBP2, HID1, HIRIP3, HMBS, HNRNPA3, HSPG2, HYPK, IQGAP2, IRS2, IRX2, KIF1A, KLC2, KRT18, LBR, LEO1, LRATD1, LSP1, MADD, MAGED1, MAP2, MAP7D1, MAPT, MARCKSL1, MBOAT2, MLLT1, MLPH, MME, MMP14, MSN, MYO6, MYRIP, NCOA5, NEK1, NIBAN1, NOLC1, NRDC, NUCKS1, OSBP, OSBPL8, PAF1, PALLD, PATJ, PCYT1A, PDCD4, PDXDC1, PFKFB2, PIGR, PLCB2, PLEKHA7, PLIN5, PNN, PNPLA2, PPIG, PPM1H, PPM1J, PPP1R9A, PRKACA, PRKAR2A, PROSER2, PRP4K, PRPF40A, PSMG1, PTBP3, PTMA, RAB27A, RALGAPA2, RDH11, REPS2, REXO1, RTN1, RWDD2B, SASH3, SCRIB, SEC16A, SET, SGTA, SH3PXD2A, SHROOM3, SHTN1, SIRT1, SLC16A1, SLC16A2, SLC2A12, SLC44A2, SLC4A4, SMARCA4, SMC3, SON, SORD, SRRM1, SRRM2, SRSF1, SRSF10, SRSF2, SRSF3, SRSF4, SRSF5, SRSF6, SRSF7, SRSF8, SRSF9, STK39, SUB1, SYAP1, SYNE2, SYNGR2, SYNM, SYNPO, SYT7, SYTL1, SYTL4, TBC1D4, TBC1D9, TBX3, TCEAL3, TCOF1, THRAP3, THUMPD1, TMEM192, TMEM238, TOP2A, TOP2B, TPD52, TPI1, TPMT, TRA2A, TRA2B, TRIM33, TRIM36, TUSC1, UBE2E3, UBE2M, UBN2, VPS13D, WASHC2A, WDR37, YTHDC1, ZBTB42
Column: pnas.2402741121.sd04.xlsx-Table_4-Gene_symbol

Paper: PMC11459144
